Paper: PMC11484317
Source: Rummagene, which extracts columns of genes from supplementary tables. Genes are given as human symbols even where the study used another organism, and not in the table's order.

Column: 12964_2024_1868_MOESM4_ESM.csv--kinase; 12964_2024_1868_MOESM15_ESM.docx-1-kinase
Genes (127): ABL1, ABL2, ACVR1C, ACVRL1, ALK, ANKK1, ARAF, AXL, BLK, BMPR1A, BMPR1B, BMX, BRAF, BTK, CSF1R, CSK, DDR1, DDR2, DSTYK, EGFR, EPHA1, EPHA10, EPHA2, EPHA3, EPHA4, EPHA5, EPHA6, EPHA7, EPHA8, EPHB1, EPHB2, EPHB3, EPHB4, EPHB6, ERBB2, ERBB3, ERBB4, FER, FES, FGFR1, FGFR2, FGFR3, FGFR4, FGR, FLT1, FLT3, FLT4, FRK, FYN, GUCY2C, GUCY2D, GUCY2F, HCK, IGF1R, ILK, INSR, INSRR, IRAK4, ITK, JAK1, JAK2, JAK3, KDR, KIT, KSR1, KSR2, LCK, LIMK1, LIMK2, LMTK1, LMTK2, LMTK3, LTK, LYN, MAP3K10, MAP3K11, MAP3K12, MAP3K13, MAP3K20, MAP3K21, MAP3K7, MATK, MERTK, MET, MLKL, MST1R, MUSK, NPR1, NPR2, NRBP1, NTRK1, NTRK2, NTRK3, PDGFRA, PDGFRB, POMK, PTK2, PTK2B, PTK6, PTK7, RAF1, RET, RIPK1, RIPK2, ROR1, ROR2, ROS1, RYK, SRC, SRMS, STYK1, SYK, TEC, TEK, TESK1, TESK2, TEX14, TGFBR2, TIE1, TNK1, TNK2, TNNI3K, TXK, TYK2, TYRO3, YES1, ZAP70

Column: 12964_2024_1868_MOESM5_ESM.csv--Kinase; 12964_2024_1868_MOESM6_ESM.csv--Gene_Name; 12964_2024_1868_MOESM7_ESM.csv--Gene; 12964_2024_1868_MOESM7_ESM.csv--Ensembl; 12964_2024_1868_MOESM8_ESM.csv--Kinase; and 4 more
Genes (5): EPHA6, INSRR, LMTK1, LTK, TNK1

Column: 12964_2024_1868_MOESM10_ESM.xlsx-enrichment_Process-Kinase
Genes (6): EPHA6, INSRR, LMTK1, LTK, TNK1, TNK2
